Paper: PMC7612926
Source: Rummagene, which extracts columns of genes from supplementary tables. Genes are given as human symbols even where the study used another organism, and not in the table's order.

Column: CEN-96-599-s001.docx-0-Nearest_gene; CEN-96-599-s001.docx-1-Nearest_gene
Caption: resulted in 12 independent SNPs that were used as genetic instruments for PCOS (Table **S1**)  Supporting information  Click here for additional data file
Genes (9): ZBTB16, PLGRKT, YAP1, AOPEP, THADA, ERBB4, KRR1, DENND1A, TOX3

Column: CEN-96-599-s001.docx-2-Nearest_gene
Caption: resulted in 12 independent SNPs that were used as genetic instruments for PCOS (Table **S1**)  Supporting information  Click here for additional data file
Genes (36): PTBP2, ASB4, AGBL4, FTO, NEGR1, FPGT, MC4R, MTCH2, NRXN3, ZC3H4, GNAT2, GNPDA2, TRIM66, CADM2, PRKD1, ZFP64, ILRUN, RMC1, LINGO2, HNF4G, TFAP2B, BCDIN3D, POC5, ADCY3, BDNF, FUBP1, TLR4, RASA2, QPCTL, ETV5, TMEM18, SEC16B, GPRC5B, LMX1B, ATP2A1, MAP2K5
